Paper: PMC13635548
Gene lists read by software from the paper's tables and supplementary files (Rummagene). Names were converted to human gene symbols, whatever the organism studied; row order is not kept.

Column: Table3.xlsx-Peptide_List-Genes; Table1.xlsx-DEPs-GeneName
Genes (283): FAR1, BRAT1, MCM10, DDX28, DLGAP5, RMI2, DGCR8, PHF19, CUTA, SS18L2, TPX2, RUBCNL, PJA2, ELF1, ANKHD1-EIF4EBP3, MYCBP2, TAF7, NDC80, PARP4, TXNDC15, LZTS1, GRSF1, SMARCB1, PRDM2, DNAJC12, PTBP1, KPNA2, CYLD, FASTKD4, HMMR, CDCA7, RNF144B, LIX1L, GNA12, TPRN, KDM4A, HNRNPU, CLK1, TIMMDC1, MORF4L2, COA5, RGS13, ZNF696, CUEDC2, PIK3CG, JMJD1C, NUF2, TCF4, BCL6, SLBP, RNF138, MIS18BP1, RAD51, RRM2, HASPIN, CD70, NBR1, BLK, IVNS1ABP, CENPH, LEF1, DNA2, PRMT2IP, IREB2, CENPF, ST6GAL1, ERLEC1, UHRF1, RBM26, TUSC2, PNPLA2, PBXIP1, ARG2, CCDC77, CBFA2T3, WDR26, JADE1, KDM3A, SC5D, DDA1, ESPL1, CKS2, FBXO44, NDUFA8, RAB3D, SINHCAF, ZNF217, SGO1, KLHL6, C2CD2L, BCOR, EIF4H, AMOTL1, SEL1L3, SLC31A1, EPHX1, ZFAND6, DHX40, SDF4, GRPEL2, CDK5RAP1, KDM7A, HMGCS1, PLD2, IRF2BP2, AURKB, OTUD5, AUTS2, SPICE1, SEMA4D, CDCA7L, LRRC58, KDM5C, NAP1L1, UNC93B1, EIF4G2, GMNN, PPP2R1B, WDR54, CKAP2L, PRPF40A, CDKN3, EDRF1, OGT, DIAPH3, CHTF8, AMFR, MYB, P4HA2, NSD1, FASTKD2, NUGGC, PKIG, POLR1D, EIF1, MEF2B, PTCD2, FDFT1, FANCI, RBIS, GRN, RELB, PPM1K, PTCD1, RBBP8, DTX1, HBA2, TMEM230, RFWD3, CMTR2, NDUFB7, PROSER1, TCAF1, ITPK1, MTO1, PLEKHG1, CFAP97, KDM5A, ATP7A, MAN1A1, CXCR4, AEBP2, TIMM17A, APOB, EAF2, APOE, ASS1, TMEM131, CCDC85C, IL17RA, KRCC1, MND1, OBI1, YAE1, ALMS1, ANAPC11, TIPIN, PECR, ICAM1, CYBA, SNX17, LONP2, GLCCI1, TNFRSF17, FANCD2, GPBP1, TOR3A, OAT, UBE2T, GCSAM, TRIT1, ZNF160, WASF3, TENT4B, TRIM11, RPUSD4, BRCA2, SMIM26, VPREB1, PRKAR1A, POU2AF1, MCRS1, ZNF354B, ITPKB, MTR, USP1, BUD23, TPGS1, PELI1, ROMO1, BCL9L, HELLS, GEN1, NIBAN3, RNF34, ZNF580, VCPKMT, TMOD2, PITPNC1, MSMO1, MAP3K1, MIS18A, RNF181, MAGED1, ZNF430, YY1AP1, ZFP36L2, BCAS4, CYP51A1, SCD, ILK, SQLE, NUSAP1, GPX4, HECTD1, MKNK2, ZWINT, CCDC28B, MAP9, DUSP22, IRF8, GOLIM4, ANKRD46, DTL, SLC25A32, CMC1, ETV3, ETS1, SPAG5, HSBP1, MACIR, MYC, SLC38A2, GAN, SCLT1, JCHAIN, TANGO6, CLK4, HPS4, SKP2, MAD2L1BP, DDX24, FADS3, ZNF296, ABL1, RIPOR2, TYMS, TXLNB, MTNAP1, RHOH, CDK4, SERF2, FIGNL1, TK1, NCBP2AS2, ATXN7L3, PHLDB3, SAPCD2, CPAP, MPRIP, ATAD2, HMGN2, POMP
